Source: Rummagene, which extracts columns of genes from supplementary tables. Genes are given as human symbols even where the study used another organism, and not in the table's order.

Genes (48): RAD52, NF2, TOP2A, RPS6KC1, CFAP44, CABLES1, AHCTF1, IFT80, DNAH10, HERC2, USH1C, CKAP5, CDK1, SLF1, DYNC1H1, CLTC, TJP1, XRCC5, TTC28, COG5, NUP98, LIN54, DNAH5, HAUS1, DNAH2, SPATA13, LONRF1, HAUS7, RALA, UBE2O, CLSPN, SNAP47, HAUS6, RBL1, CDC42, AFDN, ZWILCH, CETN1, KIF11, NIPBL, TRIM23, MCM3AP, GSN, COG8, ECT2, RASA1, SMC6, ORC6
Column: 12915_2025_2459_MOESM1_ESM.xlsx-Suppl_Table_20-Unnamed_2

Paper: PMC12750733
